Paper: PMC7432578
Source: Rummagene, which extracts columns of genes from supplementary tables. Genes are given as human symbols even where the study used another organism, and not in the table's order.

Column: JCSM-11-1141-s001.xlsx-Primer_sequences_for_qPCR-Gene
Caption: P = 0.002. Final pathology results for all patients can be seen in the **Supporting Information**  Data S1. Supporting Information  Click here for additional data file
Genes (17): ACTB ACVR2A ALOX15 GAPDH IL18 IL6 ITLN1 LEPR PDCD4 POLR2A PPARA PPARGC1A PRDM16 PSMB2 STAT5A UCP1 YWHAZ
